Gene lists read by software from the paper's tables and supplementary files (Rummagene). Names were converted to human gene symbols, whatever the organism studied; row order is not kept.

Genes (10): BCR KRT18 SNAI2 CEACAM5 SPINK1 KRT8 KRT7 ZEB1 EPCAM KRT19
Column: 12885_2022_Article_9714.nxml--Gene_symbol
Caption: Bone marrow samples (n = 7**3**)  Number of BM samples positive for DTC markersCEACAM5EPCAMKRT7KRT8KRT18KRT19SNAI2SPINK1ZEB1At least one markerAt least two markersAt least three markersEpithelial multimarkerTotal number of samples

Genes (9): SPINK1 SNAI2 CEACAM5 KRT19 KRT18 ZEB1 KRT7 EPCAM KRT8
Column: 12885_2022_Article_9714.nxml--Marker

Paper: PMC9166481
